Paper: PMC11759933
Gene lists read by software from the paper's tables and supplementary files (Rummagene). Names were converted to human gene symbols, whatever the organism studied; row order is not kept.

Column: acr-09-24-131.nxml-Table_1-Gene
Genes (8): CACNA1C, DCHS1, DMD, DTNA, FBN1, HPS1, MEGF8, MYH7
